Paper: PMC9633385
Gene lists read by software from the paper's tables and supplementary files (Rummagene). Names were converted to human gene symbols, whatever the organism studied; row order is not kept.

Column: v1.xml-Table_2-Antibody
Genes (14): SOX9 SMN1 WT1 TBX5 SOX2 TBXT PITX1 KRT19 CDH1 ISL1 GATA4 VIM FOXF1 NKX6-1

Column: v1.xml-Table_4-Gene
Genes (30): PTCH1 VIM TBX4 MSC HOXA5 TBX18 CYP26A1 HAND2 DES GATA4 COL1A1 MSX2 WNT2 WT1 PITX1 BARX1 TBX5 KRT19 UPK3B TBX20 FOXF1 FOXA2 UPK1B LHX2 SOX2 SOX9 ISL1 TBXT MSX1 GLI1
